Paper: PMC6970058
Source: Rummagene, which extracts columns of genes from supplementary tables. Genes are given as human symbols even where the study used another organism, and not in the table's order.

Column: CAM4-9-487-s001.docx-1-Mutations
Caption: driver gene mutations/amplifications. Only 3 cases of driver gene mutation or amplification co‐existed (Table **S1**)  Click here for additional data file
Genes (7): KRAS, ERBB2, EGFR, BRAF, YES1, ALK, RET
